Paper: PMC11639091 (part 2 of 2)
Gene lists read by software from the paper's tables and supplementary files (Rummagene). Names were converted to human gene symbols, whatever the organism studied; row order is not kept.

Column: mmc13.csv--gene
Genes (103): AEBP2 AGA ANKLE2 ARHGAP32 ARHGAP5 ATAD2 BEGAIN C1QTNF8 CANX CCDC3 CCDC77 CD109 CD4 CEP170B CISD2 CLXN CTBS CTSB CTSF DAD1 DGKI DPP7 DSE ENPP2 ERRFI1 ETFDH FAM78B GABBR1 GALNT16 GPBP1 GPC5 HELB HHIPL2 HOXA3 HOXD3 HOXD4 INSC ISG20 IVNS1ABP JADE1 KALRN KANSL1 KDELR2 KLRD1 LRFN5 LRPAP1 LTBP1 LTBP2 LTBP4 MIA3 NAAA NBPF1 NCAM1 NET1 NID2 NMT2 NPC1 NSUN4 OLFML2B P4HA2 PAM PDXDC1 PEAK1 PINLYP PLAGL1 PLBD1 PLK2 PPM1B PPT2 PTBP3 PTGFRN QSOX1 RABGAP1L RARRES2 REV1 RHBDL3 RHOJ RLF RUNX1T1 SCARA3 SDC1 SERPINA5 SGCD SIRAL2 SLC2A5 SLC45A1 SMAD3 SMN1 SORL1 SPOCK3 SPTBN1 SRGAP2C SRP68 ST7L STK17A TAPBPL TVP23B UBL3 UQCC6 USP49 VAT1 YWHAG ZMYM5

Column: mmc14.xlsx-Mod_genes_drug_targets-Gene
Genes (112): AAK1 ABCC8 ADRA2A AGT APLP2 APOD AR ATF7 ATP1A1 ATP2C1 BCR BRAF CA9 CACNA1C CACNB1 CACNB2 CACNB4 CALCA CALR CAMK2D CANX CD4 CFH CFI CHD1 CHEK1 CLEC3B CLK1 CLK4 COL1A2 COL2A1 COL3A1 CPE CSNK1A1 DCN DSP DYRK1A EGLN3 ENPP1 EPHB4 ERO1B FGFR1 FGFR2 FGFR4 FLT1 GAA GABBR1 GDF5 GOT1 HDAC7 HDAC9 HM13 HSP90B1 HSPA13 HSPA5 ITPR2 KCNMA1 LATS1 LMAN1 MAP3K1 MARK2 MCFD2 MCL1 MERTK MKNK2 MYC NFATC1 NR3C2 NT5C2 NTRK3 NUAK1 NUCB1 NUCB2 OGA P4HA1 P4HB PAK2 PDE3B PDE8A PDGFRB PDIA3 PIK3R3 PLK2 PPP3R1 PRKACA PRKD1 PROS1 PTGIS RAF1 RHOB ROCK1 ROCK2 RPS6KA1 S100A4 S100A9 SCN3B SGK3 SIK2 SLC22A5 SLC2A1 SMN1 SPARC STK17A STK3 STK32A STK35 THRB TLK2 ULK1 VEGFA VKORC1 WEE1

Column: mmc15.xlsx-Mod_genes_PPI_PA_drug-SymbolA
Genes (791): AAK1 ABCC8 ABHD14A ABI2 ACO2 ACTC1 ACVR2B ADAMTS14 ADAMTS2 ADAMTSL4 AFF4 AGA AGO1 AGO2 AGO3 AGT AIDA AKIRIN2 AKT2 ALDH8A1 ALDOC ALG2 ALMS1 AMBRA1 AMFR AMOT ANKHD1 ANKRD17 ANTXR1 AP1S3 APLP2 APOM AR ARCN1 ARF4 ARHGAP26 ARHGAP32 ARHGAP5 ARHGEF10L ARHGEF26 ARHGEF3 ARHGEF5 ARID1A ARID3B ARID4B ARID5B ARIH1 ARK2N ARL13B ARL17A ARL5B ARMCX3 ASAH1 ASH1L ASPN ATAD2 ATF7IP ATG14 ATN1 ATP13A3 ATP1A1 ATP2A2 ATP2C1 ATP6AP1 ATRX ATXN1 ATXN2 ATXN2L BAZ1B BAZ2A BCL9 BCORL1 BCR BMPER BRAF BRD1 BRD4 BRPF3 C11orf58 C1QTNF2 C1QTNF3 C2CD2L CACNA1C CACNB1 CACNB2 CACNB4 CALR CALU CAMK2D CANX CAPN6 CAPN7 CBFA2T2 CBL CCDC146 CCN2 CCND2 CCNK CCNT1 CCNT2 CCSER2 CCT6A CD109 CD2AP CD320 CD4 CD81 CD99 CDC42BPA CDK13 CDK14 CDR2 CELF1 CEP170B CEP350 CERT1 CFH CGREF1 CHD1 CHD2 CHEK1 CHRD CIC CLDND1 CLEC11A CLINT1 CLK1 CLK4 CLPTM1L CLXN CNKSR2 CNN3 CNOT1 CNOT4 COG3 COL11A1 COL16A1 COL1A2 COL21A1 COL2A1 COL3A1 COL5A1 COL8A2 COMP COPB1 CPE CPEB2 CPSF7 CRAMP1 CREB3L4 CREBBP CREBRF CRK CRKL CSDE1 CSNK1A1 CSNK1G1 CTBP2 CTBS CTCF CTDSPL2 CTNNA1 CTSB CUL1 CUL3 CYB5D2 CYTH1 DACT1 DACT3 DAD1 DCAF5 DCC DCN DCP1A DCUN1D2 DDIT4L DDX3X DERL1 DERL2 DERL3 DHX15 DHX40 DIAPH2 DIRAS3 DKK1 DLGAP4 DMTF1 DNAJB11 DNAJB9 DNAJC24 DNAJC3 DOK5 DPAGT1 DPP7 DR1 DSP DST DUSP16 DUSP7 DYNC1I2 DYRK1A ECM1 ECM2 ECPAS EDEM1 EFEMP1 EFEMP2 EFNA5 EIF2AK3 EIF3A ELF2 ELN EMID1 EP300 EPB41 EPB41L5 EPC1 EPHB4 EPM2A EPS8 ERO1B ETS2 ETV3 EXOC6B FAM193A FAM3C FAM53C FAP FBLN1 FBLN2 FBLN5 FBXO7 FBXW11 FGFR1 FGFR2 FKBP10 FKBP11 FKBP2 FKBP7 FKBP9 FLT1 FMOD FMR1 FNBP1 FNBP1L FOSB FOSL2 FOXJ2 FOXK1 FXR1 FYTTD1 G3BP2 GAA GAB1 GAB2 GAREM1 GARRE1 GAS6 GATAD2B GBF1 GDF5 GLB1 GLG1 GMPPA GMPPB GNPTG GOLGB1 GOLT1B GPBP1 GPBP1L1 GRB10 GUSB HBP1 HDAC7 HDAC9 HECTD1 HELB HERPUD1 HEXB HIP1R HIPK1 HIVEP1 HIVEP2 HIVEP3 HM13 HSCB HSP90B1 HSPA12A HSPA13 HSPA2 HSPA5 HSPE1 HUWE1 HVCN1 HYOU1 ID3 IGF2BP2 IKZF2 ISLR ITFG1 ITGA11 ITM2B ITPR2 IVNS1ABP JADE1 JADE3 JPH1 JUNB KALRN KANSL1 KANSL1L KAT6A KAT6B KAT7 KCNMA1 KDELR2 KDM2A KDM3B KDM5B KDM5C KDM6A KIAA0232 KIAA0513 KIF26A KIF5C KLC1 KLF11 KLF5 KLF8 KLHL24 KLRD1 KMT2A KMT2B KMT2C KMT2D KPNB1 KSR1 LAMC1 LARP1B LATS1 LATS2 LCOR LIMA1 LIMS2 LMAN1 LMAN2 LNX2 LONRF1 LONRF2 LOXL2 LOXL3 LRFN5 LRP6 LRRN4CL LSM14A LTBP1 LTBP2 LTBP4 LUC7L2 LYST MACF1 MALT1 MAML1 MAN2B2 MANF MAP3K1 MAP3K21 MARCHF6 MARK2 MAST2 MASTL MATR3 MCFD2 MCL1 MCUR1 MECP2 MED12L MED13 MED13L MEIS2 MERTK METAP1 MFAP4 MGP MIA3 MIB1 MLEC MLH1 MLLT10 MMP24 MNT MOV10 MRPL44 MSL2 MTMR3 MYCBP2 MYL9 MYO9B NAAA NAGLU NCAM1 NCKAP1 NCOA1 NCOA3 NCOA6 NDE1 NDRG2 NF1 NFAT5 NFATC1 NFATC2 NFE2L2 NFIA NFIB NFIC NFYA NID1 NID2 NIPBL NPAS2 NPHP4 NR6A1 NSD2 NSD3 NSUN4 NT5C2 NTRK3 NUAK1 NUCB2 NUFIP2 NUMA1 NUMB NUP50 NUP58 NUP98 NXPH3 OGN OLA1 OS9 OSBP OVGP1 P3H3 P4HA1 P4HA2 P4HA3 P4HB PAK2 PALS1 PAN3 PBXIP1 PCGF5 PCK2 PCM1 PCMT1 PCOLCE PDCL PDE3B PDE8A PDGFRB PDIA3 PDIA4 PDIA6 PDK4 PDP1 PEAK1 PEX5 PGM2L1 PHF12 PHF13 PHF21A PHF21B PHF3 PHF8 PHIP PHLPP1 PHLPP2 PIGK PIGT PIK3R3 PIP5K1A PKP4 PLBD1 PLBD2 PLD3 PLK2 PLOD1 PLTP PNN PODNL1 PODXL2 POGZ POSTN POU2F1 PPIB PPIL4 PPM1A PPM1B PPM1D PPM1K PPM1L PPP1R12B PPP1R3C PPP3CB PPP3R1 PPP4R3A PRCP PRDX4 PREB PRELP PRICKLE2 PRKACA PRKAR1A PROX1 PRPF3 PRRC2C PSAT1 PTBP3 PTN PTPRD PUM1 PUM2 PURB QKI QSOX1 RAB11FIP5 RAB21 RAB2B RAB33B RAB8B RABGAP1 RABGAP1L RACGAP1 RAD21 RAF1 RAI1 RALGPS2 RAP1B RAPGEF3 RASA2 RASD1 RBBP4 RBBP5 RBM27 RBM39 RBM7 RBPMS RC3H1 RCN2 RCOR1 RCOR3 REST REV1 RFX3 RGL1 RGPD5 RHBDL3 RHOB RHOBTB3 RHOJ RHOU RICTOR RLF RMND5A RNF111 RNF146 RNF150 RNF24 ROCK1 ROCK2 ROR2 RPN1 RPS6KA1 RSBN1 RSF1 RSRC2 RUNX1T1 RYK SAFB SAMD4B SAP130 SCAF4 SCARA3 SCN3B SCPEP1 SDC1 SDCBP SDF2L1 SEC11C SEC13 SEC24A SEC24B SEC24D SEC31A SEC61A1 SEC61B SEC61G SEC62 SEC63 SEL1L SELENBP1 SELENOK SELENOS SELL SEPTIN6 SERP1 SESN1 SETD1B SETD5 SF3A1 SF3B1 SGK3 SHC1 SHOC2 SIAE SIK2 SIM2 SIN3A SIRAL2 SIX4 SLC25A36 SLC2A1 SMAD3 SMARCA1 SMARCC1 SMC4 SMCR8 SMG1 SMG7 SMN1 SMURF1 SNAI1 SNED1 SNX27 SON SOS1 SOX4 SOX6 SOX9 SP1 SP4 SPAG9 SPARC SPCS2 SPEN SPIN1 SPOPL SPPL2B SPTBN1 SRCAP SRGAP2 SRGAP2B SRGAP2C SRP19 SRP68 SRPK2 SRPRB SRPX2 SRRM1 SRSF11 SRSF4 SSR2 SSR3 STAB1 STAG2 STK17A STK3 STRN STRN3 STT3A STT3B STX1A SUMF1 SUMO4 SUN2 SURF4 SUSD2 SWAP70 SYDE2 SYNE1 SYNE2 SYNGAP1 SYVN1 TAF1D TAF4 TAF8 TAGLN TANC1 TANC2 TAX1BP1 TBX18 TBX19 TCF20 TCTN1 TEAD1 TENT5A TET2 TFG TGFBI THAP12 THRB THY1 TICAM1 TIMP1 TIMP2 TLNRD1 TMED10 TMED2 TMED9 TMEM59 TMTC2 TNC TNRC6B TNRC6C TOB1 TRAM1 TRIB3 TRIM5 TRMT11 TRPS1 TRRAP TSC1 TSHZ3 TTBK2 TUT4 TVP23B TWIST1 UACA UBA1 UBE2H UBE2Z UBE4B UBFD1 UBR4 UBR5 UBXN7 UCK2 UGGT2 UHRF2 UIMC1 USO1 USP1 USP28 USP3 USP32 USP34 USP37 USP47 USP49 USP9X VCPIP1 VEGFA WAC WAPL WASF2 WASL WDFY3 WDR26 WDR33 WDR48 WDR59 WDR82 WEE1 WIPF2 WNK1 WWC2 YAP1 YOD1 YTHDC1 YWHAG YWHAZ YY1 ZBTB10 ZBTB11 ZBTB16 ZBTB5 ZC3H7A ZC3HAV1 ZFR ZFX ZMYM2 ZNF142 ZNF24 ZNF264 ZNF451 ZNF574 ZNF644 ZNF800 ZNG1E ZRANB1 ZRANB2 ZYX

Column: mmc15.xlsx-Mod_genes_PPI_PA_drug-SymbolB
Genes (801): ABHD14A ABI2 ACBD3 ACO2 ACTC1 ACVR2B ADAMTS1 ADAMTSL2 ADAMTSL4 ADGRG2 ADM ADNP AFF4 AFTPH AGO1 AGO2 AGO3 AHCTF1 AHDC1 AIDA AKT2 ALG14 ALMS1 AMBRA1 AMFR AMOT ANGPTL2 ANKHD1 ANKRD17 ANTXR1 AP3S1 APOM AR ARCN1 ARF4 ARHGAP26 ARHGAP32 ARHGAP5 ARHGEF3 ARHGEF5 ARID1A ARID3B ARID4B ARIH1 ARK2N ARL13B ARL17A ARL5B ARMCX3 ARPP19 ARSL ASH1L ASPN ATAD2 ATF7 ATF7IP ATG14 ATN1 ATP13A3 ATP1A1 ATP2A2 ATP2B3 ATP6AP1 ATP6V0E2 ATRX ATXN1 ATXN2 ATXN2L B4GALT5 BAZ2A BCL2L11 BCORL1 BCR BRAF BRD1 BRD10 BRD4 BRPF3 BSDC1 C11orf58 C1QTNF2 C2CD2L CACNA1C CACNB2 CACNB4 CALCA CALR CALU CAMK2D CANX CASTOR2 CBFA2T2 CBL CCN2 CCND2 CCNK CCNT1 CCNT2 CCSER2 CCT6A CD109 CD164 CD2AP CD320 CD81 CD8B CDC42BPA CDC42EP4 CDC50B CDK13 CDR2 CELF1 CEP170 CEP350 CEP57 CERT1 CFI CHD1 CHD2 CHEK1 CHID1 CHRD CIC CILP CILP2 CISD2 CNOT1 COG3 COL13A1 COL15A1 COL1A2 COL21A1 COL2A1 COL3A1 COL5A1 COL5A2 COL8A2 COL9A1 COPB1 CPEB2 CPNE8 CPSF7 CREBZF CRIP1 CRK CRKL CSNK1A1 CSNK1E CSNK1G1 CST6 CTBP2 CTBS CTCF CTDSP2 CTDSPL2 CTHRC1 CTNNA1 CTSB CTSK CUL1 CUL3 CYB5D2 CYTH1 DACT3 DAD1 DCAF5 DCC DCP1A DCUN1D2 DDIT4L DDX3X DDX52 DENND6B DERL1 DERL2 DERL3 DGKI DHX15 DHX40 DIAPH2 DMTF1 DNAJB11 DNAJB9 DNAJC18 DNAJC24 DNAJC3 DPP7 DR1 DST DUSP16 DUSP7 DYNC1H1 DYRK1A E4F1 ECM1 ECPAS EDEM1 EEIG1 EFEMP2 EIF2AK3 EIF3A ELN EML6 EP300 EPB41L5 EPC1 EPHB4 EPM2A EPS8 ETNK2 EVL EXOC6B FAM53C FBLN1 FBLN2 FBLN5 FBXL6 FBXO11 FBXO7 FBXW11 FGFR4 FICD FKBP10 FKBP11 FKBP7 FKBP9 FLT1 FMOD FMR1 FNBP1 FNBP1L FNIP1 FOSL2 FOXJ3 FOXK1 FOXO4 FRZB FXR1 FYTTD1 FZD1 FZD7 G3BP2 GAA GAB1 GARRE1 GAS6 GATAD2B GBF1 GFPT1 GFRA2 GLB1 GLG1 GLT8D2 GLUL GMPPB GMPR GNPTG GOLGB1 GOLPH3L GOLT1B GOT1 GPATCH8 GPBP1L1 GPC5 GRK5 GSE1 GUCY1A1 GUSB GXYLT2 H3-7 HDAC7 HECTD1 HEXB HFE HHIPL1 HIP1R HIPK1 HIVEP1 HM13 HMBOX1 HOXD4 HSCB HSP90B1 HSPA12A HSPA13 HSPA2 HSPA5 HSPE1 HUWE1 HYOU1 HYPK ID4 IDUA IFT122 IGF2BP2 IKZF5 ILRUN IRF2BP2 IRF8 IRS2 IST1 ITFG1 ITGA11 ITM2B ITSN1 JADE3 JMY JPH1 JUNB KANSL1 KANSL1L KAT6A KAT6B KAT7 KBTBD2 KCNMA1 KDELR2 KDM2A KDM3B KDM5B KDM5C KDM6A KIAA0232 KIAA1671 KIAA1958 KIF5C KLC1 KLF11 KLF4 KLF5 KLF8 KLHL11 KLHL15 KLHL28 KMT2A KMT2B KMT2C KMT2D KPNB1 KSR1 LAMB2 LAMP1 LARP1B LATS1 LATS2 LAYN LCOR LCORL LIMCH1 LMAN2 LNX2 LONP1 LONRF1 LONRF2 LOXL2 LRATD2 LRPAP1 LSM11 LSM14A LTBP2 LTBP3 LTBP4 LUC7L2 LURAP1 LUZP1 LYST MACF1 MAF MALT1 MAML1 MAN1A2 MAN2B2 MANF MAP3K1 MAP3K21 MAPK12 MARK2 MATN3 MATR3 MCFD2 MDM4 MECP2 MED13 MED13L MEIS2 MERTK METAP1 MFAP4 MFGE8 MFHAS1 MIA3 MIB1 MKNK2 MKRN1 MLEC MLH1 MMP23B MMP24 MORC3 MOV10 MRC2 MRPL44 MSL2 MTDH MXRA8 MYCBP2 MYL9 MYO9B NAA16 NAAA NAALADL2 NAGLU NASP NBEAL1 NCAM1 NCKAP1 NCOA1 NCOA3 NCOA6 NDRG2 NET1 NF1 NFASC NFAT5 NFATC1 NFE2L2 NFIB NHEJ1 NID1 NID2 NIPBL NLGN2 NOG NOTCH1 NPAS2 NPC1 NPHP4 NR3C2 NR6A1 NSD2 NSD3 NTRK3 NUFIP2 NUMA1 NUMB NUP50 NUP58 NUP98 OBSCN OGA OLA1 OLFML2B OS9 OSTC OTUD7B P3H3 P4HA1 P4HA2 P4HA3 P4HB P4HTM PAK2 PAN3 PAQR3 PBXIP1 PCGF5 PCK2 PCM1 PCMT1 PCOLCE PDGFC PDIA3 PDIA4 PDIA6 PDP1 PDXDC1 PEAK1 PEX5 PHF12 PHF13 PHF21A PHF3 PHF8 PHIP PHLPP2 PIGK PIGT PIK3R3 PIP5K1A PITPNC1 PKP4 PLAGL1 PLBD1 PLBD2 PLEKHG4 PLK2 PLOD1 PLXNA4 PNN PNRC1 POGZ POLG POSTN POU2F1 PPIB PPM1A PPM1B PPM1D PPM1K PPM1L PPP1R3C PPP2R2A PPP3CB PPP3R1 PPP4R3A PPT2 PRCP PRDM10 PREB PRELP PRICKLE2 PRKACA PRKAR1A PRKD1 PROS1 PRPF3 PRPF38B PRPF39 PRRC2C PSAP PSAT1 PTBP3 PTPRD PUM1 PUM2 PURB QKI QSOX1 RAB11FIP5 RAB2B RAB33B RAB8B RABGAP1L RACGAP1 RAD21 RAF1 RAI1 RALGDS RAP1B RBBP4 RBBP5 RBM14 RBM15 RBM33 RBM39 RBPMS RBPMS2 RC3H1 RCN2 RCOR1 RCOR3 REV1 RFX7 RHBDL3 RHOBTB3 RHOJ RHOU RICTOR RLF RMND5A RNF103 RNF111 RNF146 RNF168 RNF169 ROCK1 ROCK2 ROR2 RPN1 RSBN1L RSF1 RYK S100A4 S100A9 SAFB SAMD4B SASH1 SAV1 SBNO1 SCAF4 SCAF8 SCARA3 SDC1 SDCBP SDF2L1 SEC11C SEC13 SEC24A SEC24B SEC24D SEC31A SEC61A1 SEC61B SEC61G SEC63 SEL1L SELENBP1 SELENOS SELL SERP1 SETD1B SETD2 SETD5 SF3B1 SF3B5 SFMBT1 SHC1 SHOC2 SIAE SIAH1 SIN3A SLC22A5 SLC2A1 SMAD3 SMARCA1 SMARCC1 SMC4 SMCR8 SMG1 SMG7 SMN1 SMURF1 SNAI1 SNED1 SNTB2 SNX27 SON SOS1 SOX6 SOX7 SOX9 SP1 SP4 SPARC SPCS2 SPEN SPOPL SPSB1 SPTBN1 SPTBN4 SRCAP SRCIN1 SRGAP2 SRGAP2B SRGAP2C SRP19 SRP68 SRPK2 SRPRA SRPRB SRRM1 SRSF4 SSR2 SSR3 STAG2 STK35 STRN STRN3 STT3A STT3B SUMF1 SUMO4 SUN2 SURF4 SUSD2 SYNE1 SYNE2 SYNE3 SYNGAP1 SYNPO SYT16 SYVN1 TAF4 TAF8 TAGLN TANC1 TANC2 TBX19 TBX4 TCF20 TCF7L1 TCN2 TCTN1 TEAD1 TENT5A TET2 TFG TGFBI TGIF1 THAP12 THBS1 THBS3 THRB THY1 TICAM1 TLK2 TLNRD1 TMED10 TMED2 TMED9 TMEM100 TMEM39A TMEM59 TMTC2 TMX2 TNKS TNRC6B TOB1 TOPORS TRAM1 TRIB1 TRPS1 TRRAP TSC1 TSHZ3 TTBK2 TUBA1C TUT4 TXNDC5 UBA1 UBE2H UBE2Z UBE3A UBL3 UBR4 UBR5 UBXN7 UGGT2 UHRF2 UIMC1 ULK1 USO1 USP1 USP28 USP3 USP32 USP34 USP37 USP47 USP49 USP9X VCPIP1 VPS37B WAC WASF2 WASL WDFY3 WDR26 WDR33 WDR48 WDR59 WDR82 WEE1 WIPF2 WNK1 WWC2 XIRP1 YAP1 YOD1 YPEL2 YWHAG YWHAZ YY1 YY1AP1 ZBTB10 ZBTB11 ZBTB16 ZBTB18 ZBTB20 ZBTB21 ZBTB34 ZBTB43 ZBTB5 ZBTB7A ZC3H7A ZC3HAV1 ZCCHC3 ZFR ZHX2 ZKSCAN2 ZKSCAN8 ZMYM2 ZNF142 ZNF24 ZNF451 ZNF483 ZNF574 ZNF791 ZRANB1 ZRANB2 ZYX
